Paper: PMC5705335
Gene lists read by software from the paper's tables and supplementary files (Rummagene). Names were converted to human gene symbols, whatever the organism studied; row order is not kept.

Column: v1.xml-Table_2-Gene
Genes (6): HIPK2, SIRT1, TTC4, JMJD6, DGCR8, FBXO3
